Source: Rummagene, which extracts columns of genes from supplementary tables. Genes are given as human symbols even where the study used another organism, and not in the table's order.

Genes (20): ACTA1, ACTN3, ASF1B, ATP2A1, CDC25C, CKM, COL10A1, HSD17B6, KIF4A, KLHL41, MMP11, MYL11, NEK2, PCLAF, PKMYT1, PYGM, SLN, SPC25, TNNC1, TNNC2
Column: CAM4-8-2392.nxml--Unnamed_0
Caption: There were **1**  The top 10 upregulated and downregulated DEMsUp_regulatedCOL10A1MMP11NEK2PKMYT1KIF4APCLAFHSD17B6SPC25ASF1BCDC25CDown_regulatedCKMACTA1MYLPFPYGMSLNTNNC2ACTN3KLHL41ATP2A1TNNC1

Genes (505): ABCD1, ABHD17C, ABRACL, ABRAXAS2, ACSL4, ACTB, ACVR1B, ADAM17, ADCY6, ADD3, AGO2, AGO4, AIFM3, AKAP1, AKAP12, AKT3, ALDH5A1, ALDOA, ALK, ALPL, ANGPT2, ANGPTL2, ANKFY1, ANKRD13A, ANKRD13C, ANKRD28, ANP32B, AP1AR, AP1G1, AP1S1, AP1S2, APPBP2, APPL1, ARAP2, ARF6, ARFGAP2, ARHGAP21, ARHGAP29, ARHGEF12, ARID1A, ARL6IP5, ASH1L, ATP2B4, ATXN10, BAP1, BCL2, BCL7A, BDNF, BICD2, BIRC2, BMPR2, BNIP3, BRD3, BROX, BRWD1, BSCL2, CAB39, CALD1, CAMSAP2, CAPRIN1, CASP2, CBFB, CBX4, CCDC43, CCDC71L, CCL1, CCL20, CCNB1, CCNE2, CCNG1, CCNK, CCNT2, CDH2, CDK2AP1, CELF1, CEP97, CERS2, CHL1, CHORDC1, CHRDL1, CITED2, CLIC4, CLINT1, CLOCK, CNNM3, COL5A3, CPEB3, CREB5, CSE1L, CTBP1, CTDSPL, CTNNBIP1, CYLD, DAP, DDAH1, DDC, DDIT3, DDX55, DENND10, DENND5B, DENND6A, DLC1, DNAJB6, DPY19L1, DR1, DUSP2, DUSP6, DUSP8, DYRK2, E2F3, E2F6, EDEM1, EDIL3, EIF1AX, EIF4EBP2, EIF5A2, ELAVL2, ELAVL4, ELL2, ELOVL6, ELOVL7, EOGT, EPHA2, EPHA4, EPHA7, EPM2A, ERG, ERMP1, ESRRA, ESYT2, EVI5, EZR, FAM117B, FAM217B, FARP1, FASLG, FBXO11, FBXW7, FGF2, FGF9, FGFRL1, FLI1, FLOT1, FMNL2, FNDC3A, FOXC1, FOXF2, FOXN2, FOXO1, FOXO3, FRS2, FSCN1, FUBP1, FUNDC2, FZD6, FZD7, G6PC3, G6PD, GALNT3, GIGYF1, GJA1, GLCCI1, GLIPR1, GLO1, GLUL, GNA13, GNG5, GNPDA2, GOLGA7, GOLM1, GPATCH8, GPD1L, GPD2, GRB2, GRIK3, GYS1, H2AZ1, HAS2, HCAR2, HECTD3, HECW2, HIPK3, HNRNPA2B1, HNRNPDL, HNRNPF, HOXA10, HOXA9, HOXB5, HOXC8, HSP90B1, IDH2, IKZF2, IL11, IL12A, IL1B, IPO5, IRS1, ISCU, ITGB1, ITGB8, ITPR1, ITSN2, IVNS1ABP, JAG1, JARID2, JAZF1, JPH1, JUN, KBTBD6, KCMF1, KCNJ2, KCNQ5, KDM1A, KDM5A, KIAA1549, KIF13A, KIF21A, KIF2A, KIF5C, KIT, KLF11, KLF5, KLHL23, KLHL24, KLHL40, KLRD1, KPNA2, KRAS, KRIT1, LCOR, LCORL, LIMCH1, LRP6, LRRC57, LRRC59, LRRC8A, LSM14A, M6PR, MACC1, MAML3, MAP1LC3B, MAP2K3, MAP3K1, MAP3K3, MAPK7, MAPRE2, MATR3, MBD4, MBNL1, MDGA1, MDM2, MED1, MEF2C, MEST, MFSD6, MITF, MOB4, MON2, MORF4L1, MSH2, MTMR12, MTPN, MTSS1, MYO5A, MYO6, MYRF, NAA30, NCOA2, NCOA3, NEDD9, NFE2L2, NFIA, NFIB, NFX1, NHLRC3, NLN, NPEPPS, NPTX1, NR2F2, NR3C1, NRAS, NRBP1, NT5C3A, NTF3, NTRK2, NUFIP2, NUP50, OGT, ORC2, OSR1, OXR1, P4HA1, PABIR2, PAG1, PAN3, PANK1, PARD6B, PARP8, PAX3, PBRM1, PCBP1, PDCD4, PDCD6, PDGFD, PDPK1, PELI1, PER2, PGD, PGRMC2, PHACTR2, PHF13, PHF14, PHLPP1, PHLPP2, PIK3R1, PIP4K2A, PKM, PLAGL2, PLEKHA1, PLEKHA8, PM20D2, PMAIP1, POU2AF1, PPP1R15B, PPP1R9B, PPP2CB, PPP3CA, PPP3R1, PRDM16, PRDM2, PRELID2, PRICKLE2, PRKAA2, PRKAR1A, PRKCE, PRKRA, PRLR, PROK2, PRPF39, PRRC1, PRRG4, PSD3, PTGS2, PTP4A1, PTP4A2, PTPN14, PTPRD, PTPRT, PXN, RAB10, RAB22A, RAB40B, RAB8B, RALGDS, RALGPS2, RARG, RASGRP1, RASSF8, RBL1, RBM43, RCN2, RECK, REV1, RLF, RMND5A, RNF103, RNF111, RNF138, RORA, RPS6KB1, RREB1, RTKN, RUNX2, SAMD5, SASH1, SATB1, SCARB1, SCD5, SCRN1, SEC23A, SEC24A, SEC63, SEPTIN7, SEPTIN8, SERINC3, SERINC5, SERPINE1, SERTM1, SESN2, SFPQ, SFRP1, SFT2D3, SGPL1, SH3BGRL, SH3D19, SH3PXD2A, SHCBP1, SIN3A, SIN3B, SIRT1, SKP2, SLC1A1, SLC1A5, SLC22A6, SLC25A25, SLC35D1, SLC39A1, SLC39A9, SLC43A1, SLC52A2, SLC7A1, SLC9A1, SLMAP, SMAD3, SMAD5, SMAD7, SMARCB1, SNRK, SNX16, SNX7, SP1, SPOP, SPRY2, SRGAP1, SRSF2, STAG2, STAT3, STAT4, STC2, STK17B, SUCO, SUZ12, SYNJ2BP, TBK1, TBX18, TCEAL7, TCF12, TENT4A, TENT5A, TESK2, TFAP4, TFDP2, TGFB2, TGFBI, TGFBR2, TGFBRAP1, THBS1, THRB, TIAM1, TIMP3, TIRAP, TKT, TMED7, TMEM170B, TMEM9B, TMTC2, TMTC3, TNKS2, TNPO1, TNRC6A, TP53INP1, TPD52L1, TPM3, TPPP, TPRG1L, TRAM1, TRIB3, TSKU, TSPYL1, TTN, TUBB2A, UBASH3B, UBR3, UBR7, ULBP2, USP47, USP53, UTRN, VAMP2, VAMP4, WASF3, WEE1, WWC3, WWP1, YAP1, YBX1, YOD1, YTHDF3, YWHAG, ZBTB22, ZBTB34, ZCCHC24, ZEB1, ZEB2, ZFHX3, ZFP36L2, ZFPM2, ZFX, ZFYVE9, ZMAT3, ZNF207, ZNF215, ZNF326, ZNF367, ZNF800
Column: CAM4-8-2392-s009.xls-Sheet1-Gene
Caption: in all three databases (miRTarBase, miRDB, and TargetScan) and obtained 506 target genes (Table **S4**)  Click here for additional data file

Paper: PMC6536941
